Source: Rummagene, which extracts columns of genes from supplementary tables. Genes are given as human symbols even where the study used another organism, and not in the table's order.

Genes (8): DGCR8 RGS4 PPP3CC NRG1 PRODH AKT1 DTNBP1 DISC1
Column: fnsyn-06-00028.nxml--Risk_variant
Caption: in large part to alterations in presynaptic function that fundamentally impact synaptic computation (Table **2**)  Synaptic plasticity alterations in animal models of schizophrenia genetic risk variants22q11.2PRODHDGCR8DISC1CalcineurinPPP3CCNeuregulin 1NRG1RGS4DysbindinDTNBP1AKT1PKB

Paper: PMC4243504
